Paper: PMC11704808
Gene lists read by software from the paper's tables and supplementary files (Rummagene). Names were converted to human gene symbols, whatever the organism studied; row order is not kept.

Column: pi-2024-0178-Supplementary-Fig-2.pdf-0-Unnamed_7; pi-2024-0178-Supplementary-Fig-2.pdf-1-Unnamed_0; pi-2024-0178-Supplementary-Fig-2.pdf-1-Unnamed_7
Genes (6): CRHR1, CRHR2, DCX, MAP2, RBFOX3, SOX2
